Paper: PMC8164295
Gene lists read by software from the paper's tables and supplementary files (Rummagene). Names were converted to human gene symbols, whatever the organism studied; row order is not kept.

Column: 13039_2021_Article_546.nxml--ResSeq_genes
Caption: and compared the clinical phenotypes and genotypes of chromosome 10 terminal deletion (see Table **2**)  Phenotypic and genotypic characteristics of present case and previously reported cases with terminal 10p deletionsHDRHDNRHRDRHR
Genes (7): AKR1C2, AKR1C4, DHTKD1, GATA3, IL2RA, KLF6, ZMYND11
